Paper: PMC10702986
Gene lists read by software from the paper's tables and supplementary files (Rummagene). Names were converted to human gene symbols, whatever the organism studied; row order is not kept.

Column: Table_11.xlsx-Neutrophils_PVvsHC_diffexpresse-gene_id
Caption: Click here for additional data file
Genes (592): ABCA13, ABHD2, ACOX1, ACTG1, ADAM8, ADGRE2, ADGRE5, ADISSP, ADSS2, AGPAT2, AHCTF1, ALDH2, ALDH3B1, ANKRD36C, ANP32A, ANP32B, ANP32E, ANXA1, ANXA2, ANXA3, ANXA4, ANXA6, APBB1IP, APMAP, APOBEC3A, APP, APPL1, AQP9, ARG1, ARGLU1, ARHGAP25, ARHGAP26, ARHGAP4, ARHGAP45, ARHGEF40, ARMH1, ATF6, ATP5F1A, ATP5F1D, ATP5MC2, ATP5MC3, ATP5MG, ATP5PD, ATP6V1B2, ATP8B4, AZI2, AZU1, B2M, B4GALT5, BBLN, BOD1L1, BPI, BRD2, BTF3, BTN2A1, BTN3A1, BTN3A2, C16orf54, C5AR1, CAMK1D, CAMP, CANX, CAPG, CAPZA2, CARD16, CASC3, CASP1, CASP8, CCL4L2, CCND3, CCNG2, CCNL1, CD164, CD24, CD37, CD46, CD53, CDC123, CDCA7L, CEACAM1, CEACAM6, CEACAM8, CEBPB, CEBPD, CEBPE, CEP63, CFL1, CHI3L1, CHMP1B, CHST11, CITED4, CLEC12A, CLEC2B, CLEC4D, CLEC7A, CLINT1, CMTM2, CMTM6, CNTRL, COL17A1, CORO2A, COX4I1, COX7A2L, COX7C, COXFA4, CPD, CPNE3, CPPED1, CR1, CREB5, CREBRF, CRISP3, CS, CSF2RB, CSF3R, CSRNP1, CST3, CTDSP2, CTSD, CWC25, CXCL8, CXCR1, CXCR2, CYBB, CYFIP2, CYP4F3, CYSTM1, DAZAP2, DDIT3, DDX3X, DDX3Y, DEDD2, DEFA3, DEFA4, DENND10, DNAJA1, DNAJB1, DOCK5, DPEP2, DUSP1, DUT, EEF1A1, EEF1B2, EEF1D, EEF2, EGLN1, EIF3E, EIF3F, EIF3H, EIF3M, ELANE, EMB, EMC10, ENO1, ENPP4, ERBIN, ERGIC1, ERP29, EVI2A, EVI2B, FAM107B, FAM8A1, FAR2, FAS, FBXO9, FCGR2A, FCGR3A, FCGR3B, FCN1, FGL2, FKBP5, FMNL1, FOS, FOSB, FOXO3, FPR1, FPR2, FTH1, G0S2, GADD45A, GAPDH, GBP1, GBP2, GBP5, GCLM, GGTA1, GIMAP7, GK, GLIPR1, GLUL, GPI, GPR160, GPR65, GRN, GSN, GSTO1, GSTP1, GYG1, H1-0, H1-10, H1-4, HBA1, HBA2, HBB, HCAR2, HCAR3, HCST, HDGF, HIF1A, HK3, HLA-C, HLA-DRA, HLA-E, HLX, HMGB2, HMGN2, HNRNPA1, HNRNPA2B1, HP, HSP90AB1, HSPA5, ICAM3, ID2, IDS, IER2, IER3, IFIT1, IFIT2, IFITM1, IFITM2, IFITM3, IGF2R, IGSF6, IL13RA1, IL16, IL1B, IL1R2, ILF3, INHBA, IQSEC1, IRAG2, IRAK3, IRF1, IRF2, IRF2BP2, ITGAL, ITGAM, ITGAX, ITM2B, ITPK1, JAK1, JAML, JMJD1C, JUNB, JUND, KDM6B, KLF6, LAIR1, LAMTOR1, LAPTM5, LAT2, LCN2, LDHA, LGALS3, LILRB3, LIMS1, LITAF, LRP10, LRRC25, LRRFIP1, LRRK2, LTA4H, LTB4R, LTF, LY96, LYN, LYZ, MAP7D1, MAPK14, MAST3, MBOAT7, MBP, MCEMP1, MCL1, MED25, MICAL1, MID1IP1, MIDN, MIIP, MKNK2, MME, MMP8, MMP9, MOB3A, MRPL51, MS4A3, MT-CO1, MT-CO3, MTDH, MX1, MYADM, MYL6, MYO1F, MZT2B, NAMPT, NCOA1, NCOA4, NEDD9, NEK7, NFKBIA, NFKBIZ, NIBAN1, NINJ1, NIPBL, NKG7, NMI, NOL7, NOP53, NOTCH1, NOTCH2, NPM1, NR3C1, NRBF2, NSUN5, NUCB2, NUCKS1, NUP214, OAZ2, OGA, OGFRL1, OLFM4, OLR1, ORM1, OSER1, P2RY13, PABPC1, PADI2, PADI4, PAXBP1, PBX2, PCF11, PDCD6IP, PECAM1, PELI1, PFDN5, PFN1, PGD, PGGHG, PGLYRP1, PHC2, PHOSPHO1, PICALM, PIK3R5, PILRA, PKM, PLAC8, PLBD1, PLEK, PLEKHG3, PLP2, PLSCR1, PLXNC1, PNN, POLR1D, PPCS, PPIA, PPP1R15A, PPP1R15B, PPP1R18, PRAM1, PRELID1, PREX1, PSME1, PSTPIP2, PTAFR, PTEN, PTGS2, PTMA, PTPN22, PTPRC, PXN, PYURF, RAB11FIP1, RAB13, RAB27A, RAB31, RAB3D, RAC1, RACK1, RAF1, RALBP1, RARA, RASSF2, RASSF3, RASSF5, RBM17, RBX1, RESF1, RETN, RFLNB, RGCC, RGL4, RGS18, RGS2, RICTOR, RIPOR2, RNASE2, RNASE3, RNF13, RNF145, RNF149, RNF19B, RNF44, RNH1, ROGDI, RPL10, RPL10A, RPL11, RPL12, RPL13, RPL13A, RPL14, RPL15, RPL18, RPL18A, RPL19, RPL21, RPL22, RPL23, RPL23A, RPL24, RPL26, RPL27, RPL27A, RPL29, RPL3, RPL30, RPL31, RPL32, RPL35, RPL35A, RPL36, RPL37, RPL37A, RPL38, RPL39, RPL4, RPL5, RPL6, RPL7, RPL7A, RPL8, RPL9, RPLP0, RPLP1, RPLP2, RPS12, RPS13, RPS14, RPS15, RPS16, RPS18, RPS19, RPS2, RPS20, RPS23, RPS24, RPS26, RPS27A, RPS28, RPS29, RPS3, RPS3A, RPS4X, RPS5, RPS6, RPS7, RPS8, RPSA, S100A12, S100A8, S100A9, S100P, SAMD9, SARAF, SAT1, SCP2, SCPEP1, SDCBP, SEC14L1, SEC63, SECTM1, SELENOK, SELL, SELPLG, SEMA4D, SERPINA1, SERPINB1, SETX, SHISA5, SKAP2, SLC12A6, SLC15A4, SLC25A37, SLC25A6, SLC2A5, SLC43A2, SLC6A6, SLC75A1, SLPI, SMAP2, SMCHD1, SOD2, SORL1, SORT1, SPINT2, SPN, SPOPL, SRSF6, SRSF7, SSBP1, SSH2, ST8SIA4, STEAP4, STK17B, STK40, STOM, STX11, SUSD3, SVIP, SYF2, SYNE1, TAB2, TAF15, TAGLN2, TAP1, TCN1, TDP2, TENT5A, TESC, TLE3, TLR8, TMEM140, TMEM154, TMEM50A, TMEM59, TMEM63A, TMEM71, TNFAIP2, TNFAIP3, TNFRSF10C, TNFRSF1B, TNIP1, TOB1, TOPORS, TPT1, TRANK1, TRAPPC6A, TREM1, TSC22D3, TSPO, TTC3, TUBA1A, TUBA1B, TUBB, TUT7, TXNIP, TZMP1, UBE2B, UBE2D3, UBN1, UGCG, UQCRH, USP15, VAMP8, VAT1, VCAN, VMP1, VNN2, VPS28, VPS4B, VSTM1, WIPI1, YIPF3, YPEL3, YPEL5, YWHAH, ZDHHC18, ZFP36, ZFP36L1, ZFP36L2, ZKSCAN1

Column: Table_11.xlsx-Neutrophils_1-gene_id
Caption: Click here for additional data file
Genes (168): ACOX1, ACSL1, ADM, APOBEC3A, ARHGAP45, ARHGEF40, ATP6V1B2, BCL2A1, BICD2, BRD2, BROX, BST2, BTG2, C3orf62, CARS2, CCL3L1, CCNL1, CD14, CD164, CD37, CD53, CERT1, CHMP1B, CHST11, CLEC12A, CREBRF, CSRNP1, CST3, CST7, CXCL1, CXCR4, CYLD, DDIT3, DDX3Y, DNAJB1, DUSP1, DUSP6, DYSF, EIF2AK2, EPSTI1, ERBIN, ETS2, EVI2A, FCGR3A, FCGR3B, FCN1, FFAR2, FKBP5, FOS, FOSB, FOXO3, G0S2, GBP5, GPR65, GRK6, GSTK1, H1-2, HBA1, HBA2, HBB, HERC5, HIF1A, HSBP1, HSPA6, ICAM1, IER3, IFI16, IFI35, IFI6, IFIH1, IFIT1, IFIT2, IFIT3, IFITM1, IKZF1, IRAG1, ISG15, ITGAL, JPT1, JUN, JUND, KDM6B, KIAA0232, KIAA0319L, LAT2, LMNB1, LY6E, LYZ, MACROH2A1, MAPK14, MED25, MGRN1, MID1IP1, MMP9, MX1, MYADM, NDEL1, NEDD8, NFKBIA, NLRP1, NR3C1, NUFIP2, OASL, OSBPL8, OSM, PADI2, PCBP1, PCF11, PIM2, PLEKHG3, PPP1R15A, PPP1R15B, PRELID1, PRKAR1A, PRKCB, PSMB1, PYCARD, RAF1, RIGI, RNF213, RNF44, RP2, RPL11, RPL13, RPL13A, RPL14, RPL28, RPL30, RPL7A, RPS27A, RPS3, RPS5, RPS6, RSAD2, S100A12, S100A8, S100A9, S100P, SAMHD1, SCNM1, SELENOK, SENP6, SERPINB1, SGK1, SKAP2, SLC2A3, STX11, TMX4, TNFAIP2, TNFSF10, TNFSF13B, TOB1, TPI1, TREM1, TSPO, TUBA1B, TXNDC17, TZMP1, UBE2J1, UBXN1, WNK1, YPEL5, ZBTB34, ZFC3H1, ZFP36L2, ZNF267, ZNF467, ZYX

Column: Table_11.xlsx-Neutrophils_2-gene_id
Caption: Click here for additional data file
Genes (175): ABHD17A, ADGRG3, ANAPC7, APOBEC3A, ARF4, ARG1, ATP5MG, BAZ1A, BDH1, BEX1, BTG2, C11orf21, C6orf89, C9orf78, CALCOCO2, CAMP, CAPZA2, CCDC22, CD177, CD46, CD52, CDKN2D, CEACAM3, CHI3L1, CHURC1, CITED4, CLC, CLEC4E, COPA, CPNE2, CRTAP, CSF3R, CXCL8, CXCR2, CXCR4, DCTN2, DDX3Y, DNAJA1, DUSP1, EDEM1, EGR1, EML4, ERBIN, ERO1A, EVI2B, FAM13B, FAM8A1, FCAR, FCGR3B, FCN1, FOLR3, FOS, FPR1, FTH1, G0S2, GGTA1, GIMAP7, GNG2, GPCPD1, H1-2, H1-4, HBA2, HBB, HLA-B, HLA-C, HNRNPH1, HNRNPLL, HSPA8, IDS, IFITM2, INHBA, IRF1, JAML, JUN, JUNB, KLF2, LCN2, LGALS3, LTF, MBNL1, MBOAT7, MCL1, MFSD1, MIER1, MIIP, MMP9, MRPL41, MSRB2, MSRB3, MT-ND4L, MTMR3, NAMPT, NAP1L1, NAPRT, NCOA2, NDUFS7, NFKBIA, NOP10, NOSIP, NQO2, NSD3, NT5C3A, NXPE3, OLFM4, PBX2, PDZD8, PFKFB3, PIK3AP1, PIP4P2, PLEK, PPP1CB, PPP1R12A, PPT1, PROK2, PRTN3, PSMG2, PTGS2, QPCT, RAB29, RAB32, RAB5A, RANBP9, RASGRP4, RBM6, RESF1, RGCC, RGL2, RGS2, RNF139, RNF145, RP2, S100A12, S100A4, SAT1, SELL, SFT2D2, SLC11A1, SLC25A37, SLC2A5, SLC6A6, SLC71A2, SLIRP, SLPI, SMCHD1, SMIM7, SNX13, SRA1, SREK1IP1, SSBP1, STK38, STOM, SUCLG1, SYNE2, TAF7, TES, THYN1, TMED10, TMX4, TOB1, TRAPPC6A, TUBA1A, TUBA1B, TXNIP, U2SURP, UBE2D1, UBE2Z, UBTF, USP10, VAV1, VNN1, WDFY1, ZC3H13, ZFAND5, ZFP36, ZNF394

Column: Table_11.xlsx-Neutrophils_3-gene_id
Caption: Click here for additional data file
Genes (919): AATF, ABCA13, ABHD17A, ABHD2, ACAP2, ACOX1, ACTN4, ADAM8, ADAR, ADD3, ADGRE5, ADISSP, ADPGK, ADSS2, AGPAT2, AIF1, ALKBH7, ALOX5AP, ALPL, ANKLE2, ANP32A, ANPEP, ANXA2, ANXA3, ANXA5, AOAH, AP1S2, AP2B1, AP2M1, APBB1IP, APEH, APLP2, APMAP, APOBEC3C, APOL2, APP, AQP9, ARAP1, ARF4, ARG1, ARGLU1, ARHGAP25, ARHGAP30, ARHGAP9, ARHGDIA, ARHGEF40, ARHGEF6, ARID4B, ARL14EP, ARL4C, ARL6IP5, ARLN, ASF1A, ASH1L, ATF6, ATG16L2, ATG3, ATP2B4, ATP5F1D, ATP5MC3, ATP5MJ, ATP5PF, ATP5PO, ATP6AP2, ATP6V1F, ATP8B4, ATXN2, AURKAIP1, B2M, B4GALT1, BACH1, BAZ2A, BAZ2B, BBIP1, BBX, BCL2A1, BCLAF1, BHLHE40, BID, BIN2, BNIP2, BOD1L1, BPI, BRD4, BRK1, BST1, BST2, BTAF1, BTN2A1, BTN3A2, BTN3A3, C11orf58, C12orf75, C16orf54, C19orf53, C1orf21, C5AR1, C9orf78, CAMK1D, CAMLG, CAMP, CAMTA1, CANT1, CAPG, CAPZA2, CASP8, CBFB, CBR1, CBX6, CCDC186, CCL3, CCL3L1, CCL4L2, CCL5, CCNG2, CCR7, CCT8, CD14, CD24, CD247, CD36, CD46, CD5, CD53, CD69, CD74, CD81, CD8B, CD99, CDA, CDC123, CDK11B, CDK12, CEACAM1, CEACAM8, CEBPB, CELF2, CEP63, CEP78, CERK, CFAP97, CFP, CHCHD1, CHCHD10, CHD4, CHI3L1, CHMP1A, CHMP1B, CHMP2A, CHMP7, CIRBP, CLDND1, CLEC4D, CLIC3, CLK1, CMC1, CMIP, CMTM2, CMTM6, CNBP, CNDP2, CNIH4, CNOT4, CNTRL, COA3, COP1, COPS6, COX17, COX4I1, COX5B, COX7A2, COX7C, COXFA4, CPSF7, CREB1, CREBRF, CREBZF, CRISP3, CRLS1, CS, CSDE1, CSF2RB, CSF3R, CSKMT, CSNK1D, CSRNP1, CST3, CST7, CSTA, CTSB, CTSD, CTSS, CTSW, CTSZ, CUL2, CWC15, CWC22, CWC25, CXCL1, CXCL8, CXCR1, CXCR2, CXCR4, CYBB, CYCS, CYLD, CYTH4, DCK, DCP2, DCTN1, DDX17, DDX18, DDX27, DDX39A, DEDD2, DEFA3, DEGS1, DENND10, DENND2D, DENND3, DGAT2, DGKD, DHX15, DNAJC10, DOCK5, DOK2, DPEP2, DPP7, DUSP1, DUSP6, DUT, DYNC1H1, DYNC1LI1, ECHDC1, ECI2, EGLN1, EHD1, EHMT1, EIF2S3, EIF3E, EIF3F, EIF3I, EIF3M, EIF4B, EIF4E3, EIF4EBP2, ELOC, EMB, EMC10, EMC7, ENO1, EP400, ERGIC1, ERGIC3, ERP29, EVI2A, EVI2B, EZH1, FAM204A, FAM53C, FAS, FBRS, FBXO22, FBXO34, FBXO44, FCER1G, FCGR2A, FCGR3A, FCGR3B, FCN1, FCRL6, FFAR2, FGFBP2, FGFR1OP2, FKBP5, FKBP8, FLNA, FLOT2, FOS, FOSB, FPR1, G0S2, G3BP2, GANAB, GAPDH, GAS7, GBP2, GIMAP4, GLIPR2, GMCL1, GNA13, GNB1, GNLY, GOPC, GPATCH8, GPR65, GRAP2, GRN, GSAP, GSTO1, GSTP1, GTF2A2, GTF2B, GZMA, GZMB, GZMK, H1-10, H1-3, H1-4, H2AC6, H3-3A, H3-3B, H4C3, HAX1, HBA1, HBA2, HBB, HCAR2, HCAR3, HCK, HDAC1, HDAC7, HERC3, HERC4, HEXD, HEXIM1, HIF1A, HIPK2, HIVEP2, HLA-A, HLA-C, HLA-DMA, HLA-DRA, HLA-E, HMGB2, HMGN1, HNRNPH2, HP, HPCAL1, HPS3, HSBP1, HSD17B10, HSH2D, HSP90AB1, HSPA5, HSPD1, IARS2, ICAM1, ICAM3, IDI1, IDS, IER2, IER5, IFIT3, IFITM1, IFITM2, IFITM3, IFT20, IGF2R, IKBIP, IL1B, IL1R2, IL2RB, IL2RG, IL6ST, ILF2, IMPDH2, ING3, IQSEC1, IRAK3, IRF1, IRF2BP2, ISG20, ITGAL, ITGAM, ITGAX, ITM2A, ITM2B, ITPK1, ITPRIP, JAK2, JAML, JMJD1C, JUNB, JUND, KATNBL1, KBTBD2, KCNJ15, KDELR2, KDM6B, KDM7A, KGD4, KIAA0513, KIAA2013, KLF2, KLF6, KLRB1, KLRD1, KMT5B, KRT23, LAIR1, LAMTOR3, LAPTM5, LARP7, LASP1, LAT2, LBH, LCN2, LCOR, LDHB, LDLRAP1, LEPROT, LGALS3, LILRA6, LILRB3, LIMS1, LIPA, LPIN2, LRP10, LRRFIP1, LSM1, LSM3, LSP1, LTA4H, LTB, LTB4R, LTF, LY6E, LY96, LYN, LYZ, MAF1, MAP2K1, MAP2K2, MAP3K5, MAP7D1, MAPK1, MAPKAPK3, MARCKS, MAST3, MAX, MBOAT7, MCL1, MDH2, MDM4, MED25, MEF2A, METTL5, MFNG, MIA3, MICOS13, MIDN, MME, MMP25, MMP8, MOB3A, MPEG1, MPHOSPH6, MPLKIP, MRPL13, MRPL33, MRPL41, MRPS21, MRPS34, MS4A3, MS4A6A, MSL1, MT-ATP6, MT-ND3, MT-ND4L, MTCH1, MXD1, MYBL1, MYLIP, MYO1F, MYO5A, MYOM2, N4BP2L2, NABP1, NAGK, NAMPT, NBN, NCF1, NCOA1, NCOA2, NDEL1, NDUFA10, NDUFA11, NDUFA12, NDUFA2, NDUFA3, NDUFB1, NDUFB8, NDUFS7, NEDD8, NEK7, NEK9, NFAM1, NFATC2, NFE2, NFIL3, NFKB2, NFKBIA, NFKBIZ, NHERF1, NIBAN1, NICOL1, NKG7, NLRP1, NMI, NOL7, NOP10, NOTCH2, NPC2, NPM1, NRAS, NRBF2, NSD1, NSUN2, NSUN5, NT5C2, NT5C3A, NUCKS1, OAZ2, OCIAD1, OGFOD1, OGFR, OLR1, ORC2, ORMDL1, OSCAR, OSTC, PABPC1, PABPC4, PADI4, PAIP2, PAN3, PARP9, PBX2, PBXIP1, PCF11, PCNX1, PDHB, PDLIM5, PDLIM7, PFDN5, PGD, PGGHG, PGLS, PGLYRP1, PGM2, PHC2, PHOSPHO1, PHPT1, PHYKPL, PIK3AP1, PIK3R5, PILRA, PIM3, PISD, PKM, PLAAT4, PLBD1, PLCB2, PLEKHO1, PLK3, PLP2, PLPPR2, PLSCR1, PLXNC1, PNN, POLE4, POLR1D, POLR2E, POLR2J, PPID, PPIE, PPM1K, PPP1CB, PPP1R11, PPP1R15A, PPP1R15B, PPP2R2A, PPP2R5C, PPP3R1, PPT1, PRAM1, PRDX2, PRDX3, PRELID1, PREX1, PRKCH, PRMT2, PRMT2IP, PROK2, PRP4K, PRPF6, PRR13, PRR14L, PRRC2C, PSAP, PSD4, PSMA1, PSMA5, PSMB6, PSMB7, PSMD13, PTBP1, PTEN, PTGS2, PTP4A2, PTPRA, PWP1, PXN, PYGL, PYHIN1, PYM1, PYURF, QKI, R3HDM4, RAB11FIP1, RAB31, RAB3D, RAB5B, RAB6A, RABAC1, RABEP1, RAD21, RAD23B, RAF1, RALA, RALBP1, RASGRP4, RASSF2, RASSF3, RASSF5, RB1CC1, RBM22, RBM33, RBX1, RESF1, RETN, REV3L, REX1BD, RFC1, RFLNB, RGL2, RGL4, RGS2, RHOB, RHOT2, RIF1, RIN3, RIPOR2, RMDN1, RNASEH2C, RNF13, RNF141, RNF168, RNF19B, RNF213, RNF24, RNH1, RNPC3, RORA, RPL10A, RPL11, RPL12, RPL13, RPL13A, RPL14, RPL15, RPL18, RPL23, RPL23A, RPL26, RPL27A, RPL30, RPL31, RPL37, RPL37A, RPL6, RPL7, RPLP1, RPLP2, RPN1, RPS10, RPS12, RPS13, RPS14, RPS15, RPS16, RPS18, RPS2, RPS20, RPS23, RPS24, RPS27A, RPS3, RPS3A, RPS4X, RPS6KA5, RPS7, RRBP1, RSBN1, RSBN1L, RSF1, RSRP1, RSU1, RUNX3, S100A12, S100A4, S100A8, S100A9, S100P, S1PR5, SAMD9, SASH3, SAT1, SDAD1, SDCBP, SEC14L1, SEC31A, SEC61B, SEC63, SECTM1, SELENOF, SELENOH, SELENOK, SELENOM, SELENOW, SELL, SELPLG, SERINC3, SERPINB1, SF3B2, SFT2D2, SH3BGRL, SIGIRR, SIN3A, SLC12A6, SLC25A3, SLC25A37, SLC25A5, SLC25A6, SLC38A2, SLC43A2, SLC44A2, SLC45A4, SLC6A6, SLC71A2, SLF2, SLMAP, SLPI, SMARCC2, SMCHD1, SMG1, SNAP29, SNRPF, SNW1, SNX10, SNX6, SOD2, SORL1, SPCS3, SPEN, SPI1, SPINT2, SPPL2A, SPTBN1, SPTLC1, SRPRA, SRSF4, SRSF5, SRSF6, SRSF7, SS18L2, SSBP1, SSBP3, SSH2, SSR1, ST13, ST8SIA4, STAT3, STEAP4, STK10, STK4, STK40, STOM, STX12, STX3, STXBP2, STXBP3, SUMO1, SUMO2, SUPT16H, SUPT20H, SUPT4H1, SYF2, SYNE1, SYPL1, TAF15, TAGLN2, TAOK3, TAP1, TAP2, TBC1D4, TBC1D9B, TBCB, TBL1X, TBX21, TCEA1, TCN1, TFDP2, TGFBI, TGFBR3, THOC7, TIMM8B, TIPE2, TIPRL, TKT, TLR1, TLR2, TMA7, TMED5, TMEM106B, TMEM147, TMEM154, TMEM165, TMEM170B, TMEM176B, TMEM205, TMEM50A, TMEM71, TMF1, TMPO, TMUB2, TMX4, TNFAIP3, TNIP2, TNRC6A, TNRC6B, TNRC6C, TOB1, TOMM22, TRA2B, TRABD2A, TREM1, TRIM22, TRIM44, TRIM56, TRIP11, TRIP12, TRMT1, TSC22D3, TSEN34, TSPO, TSPYL1, TSSC4, TTC3, TTC7A, TUBA1A, TZMP1, UBA52, UBB, UBC, UBE2B, UBE2D3, UBE2H, UBE2J1, UBE2R2, UBE3A, UBN1, UBR2, UBR4, UGCG, ULK1, UPF2, UPP1, UQCRH, USP10, USP15, USP25, USP4, USP8, UTRN, VASP, VAV1, VCAN, VDAC3, VEZF1, VMA21, VNN2, VPS28, VPS4B, VPS53, VSIR, VSTM1, WBP2, WIPF1, WSB1, XBP1, XPO6, YPEL3, YPEL5, YTHDC1, YWHAB, YWHAE, ZBTB1, ZBTB38, ZBTB44, ZCCHC10, ZDHHC18, ZFP36, ZFP36L1, ZFR, ZKSCAN1, ZNF106, ZNF207

Column: Table_3.xlsx-Tcell-gene_id
Caption: Click here for additional data file
Genes (39): ALOX5AP, ATP5ME, C1orf56, CCR7, CENPK, CMC1, CTSW, FGFBP2, GIMAP4, GZMB, GZMM, H4C3, HBA2, HBB, HLA-B, HLA-DPA1, HLA-DPB1, HLA-DRB1, IFITM1, IFITM2, IFITM3, KLF2, LEF1, LGALS1, MIF, MT-ND1, MT-ND4L, MYOM2, NDUFA3, PABPC1, PRMT2, PSME1, RPS10, SELL, SLFN5, TCF7, TMA7, TXNIP, ZNF683

Column: Table_3.xlsx-CD4NaiveT-gene_id
Caption: Click here for additional data file
Genes (24): ATP5ME, C1orf56, CCL5, CCR7, CD69, CENPK, GIMAP4, GZMA, H4C3, HBA2, HBB, HLA-B, IFITM1, IFITM3, KLF2, LGALS1, MIF, MT-ND1, MT-ND3, MT-ND4L, MT-ND5, RPS10, S100A4, TMA7

Column: Table_3.xlsx-CD8MAIT-gene_id
Caption: Click here for additional data file
Genes (29): CENPK, CLIC3, CMC1, CTSW, DIP2A, FOS, GIMAP4, GNLY, H4C3, HBA2, HBB, HLA-B, HLA-DPA1, HLA-DPB1, IFITM1, IFITM3, KLF2, LGALS1, MIF, MT-ND1, MT-ND4L, PPP1R15A, RILPL2, RPL34, RPL41, RPS10, TMA7, TYROBP, UCP2

Column: Table_3.xlsx-CD8NaiveT-gene_id
Caption: Click here for additional data file
Genes (23): ATP5ME, CARS1, CCL5, CENPK, CTSW, GIMAP4, H4C3, HBA2, HBB, HLA-B, IFITM1, IFITM3, KLF2, MIF, MT-ND1, MT-ND3, MT-ND4L, MT-ND5, RNASET2, RPL41, S100B, TMA7, TXNIP

Column: Table_3.xlsx-CD8Teff-gene_id
Caption: Click here for additional data file
Genes (33): ALOX5AP, ASCL2, CD7, CMC1, COTL1, DUSP1, FGL2, GIMAP4, H4C3, HBA2, HBB, HLA-B, HLA-DRB1, ID2, IFITM1, IFITM3, ITGB1, KLF2, LAIR2, MIF, MT-ND1, MT-ND4L, MYOM2, PRMT2, PRSS23, RPS26, SLFN5, SPON2, TAGAP, TMA7, TXNIP, UCP2, ZNF683

Column: Table_3.xlsx-GDTCells-gene_id
Caption: Click here for additional data file
Genes (38): ATP5ME, BTN3A2, C1orf56, CCL3L1, CD81, CMC1, CTSW, DIP2A, FGL2, FYB1, GBP5, GIMAP2, GIMAP4, GNLY, GZMB, H4C3, HLA-B, HNRNPH1, IFITM1, IFITM3, IKZF3, IRF1, KLF2, LGALS1, MT-ND1, MT-ND4L, MYOM2, NDUFA3, NDUFB2, PRMT2, RILPL2, RPS10, RPS26, SELL, SLFN5, TAGAP, TMA7, ZNF600

Column: Table_3.xlsx-Treg-gene_id
Caption: Click here for additional data file
Genes (37): ACTB, ALOX5AP, ATP5ME, C1orf56, CCL5, CCR7, CD52, CD74, CENPK, CORO1B, EMP3, GIMAP4, H4C3, HBA2, HBB, HLA-B, HLA-DPA1, HLA-DPB1, HLA-DRB1, IFITM1, IFITM3, KLF2, KLRB1, KRT10, LGALS1, MT-ND1, MT-ND4L, MYL6, NICOL1, PSMA7, RPS10, RPS26, RPS9, TAGAP, TMA7, TTC3, ZNF101

Column: Table_3.xlsx-NKT-gene_id
Caption: Click here for additional data file
Genes (94): ALOX5AP, ATP5MG, BPTF, BST2, C1orf162, C1orf56, CD7, CD74, CEBPD, CENPK, CEP78, CLTA, CMC1, COMMD7, CSGALNACT2, DDX17, DNAJB1, DUSP1, FBXL5, FCER1G, FCGR3A, FGL2, FKBP11, FOS, GIMAP4, GNLY, GOLGA8A, GRSF1, GZMH, GZMK, H1-3, H1-4, H4C3, HBA2, HLA-B, HLA-DQA2, HLA-DRB1, HNRNPA3, HNRNPU, ID2, IFITM1, IFITM2, IFITM3, IL7R, JUN, JUNB, JUND, KIR2DL1, KLF2, KLF6, KLRC2, LAIR2, LCP2, LSM14A, LYST, MIF, MT-ND1, MT-ND4L, MYO1G, MYOM2, NFKBIA, OSBPL8, PHPT1, PIGBOS1, PPP1R15A, PPWD1, PRMT2, PRR13, PRSS23, PSME1, PTPN12, RBL2, RNF7, ROCK1, RPS26, SAMHD1, SCFD1, SERPINB6, SETD2, SMDT1, SYNGR1, TAF7, TBCC, TGOLN2, TIMP1, TMA7, TYROBP, UCP2, UTRN, VCL, XCL1, XCL2, ZNF224, ZNF683

Column: Table_3.xlsx-NK-gene_id
Caption: Click here for additional data file
Genes (58): ALOX5AP, ARL4C, ATP5ME, CD52, CD74, CD81, CMC1, CTSW, DIP2A, FGL2, GBP5, GIMAP4, GNPTAB, H1-3, H4C3, HBA1, HBA2, HBB, HLA-B, HLA-DPA1, HLA-DPB1, HLA-DRB1, HOPX, ID2, IFITM1, IFITM3, IL32, JAK1, KIR2DL1, KIR2DL3, KIR3DL2, KLF2, KLRC1, LGALS1, LY6E, MT-ND1, MT-ND4L, MYOM2, NCOR2, NDUFA3, PPDPF, PRMT2, PRSS57, PTGDS, PTMS, RPL34, RPL41, RPS26, SELL, SERPINB1, SLFN5, SPON2, SYTL2, TMA7, TXNIP, UCP2, ZNF600, ZNF683

Column: Table_9.xlsx-cDCs_PVvsHC_diffexpressed-gene_id
Caption: Click here for additional data file
Genes (23): ATP5ME, C1orf54, C1orf56, EGR1, FCN1, GNLY, GZMB, H4C3, HLA-DPA1, HLA-DQA2, HLA-DQB2, IFIT2, KLF3, MT-ND4L, NDUFA3, NQO2, PHF3, PSAP, RGS1, RPL41, SNRPG, TMA7, TMED10

Column: Table_9.xlsx-pDCs_PVvsHC_diffexpressed-gene_id
Caption: Click here for additional data file
Genes (306): AIF1, ALOX5AP, ANKRD28, ANXA1, ANXA2, AP1S2, APLP2, ARID3A, ARL4A, ARL4C, ATF7IP, ATP5F1A, ATP5F1E, ATP5ME, ATP5MF, ATP5MK, B2M, BAALC, BCL7A, BEX3, BLVRA, BRD2, C12orf75, C6orf62, CAPG, CARD11, CARHSP1, CCDC50, CCL4, CCL5, CD320, CD34, CD52, CD59, CD82, CDK6, CDKN2D, CGGBP1, CHD8, CLEC4C, CLIC3, CLNS1A, CLTC, CMC1, CNPY3, COMMD6, COPS6, COX5B, CREG1, CRHBP, CRIP1, CTR9, CXCR3, CXCR4, CYB5R3, CYTL1, DAB2, DDAH2, DDX46, DIPK1B, DTWD1, DUSP22, EBPL, ECH1, EEF1A1, EEF1B2, EGFL7, EIF1AY, EIF3A, EIF3E, EMP1, ENO1, ERN1, EVA1B, EXOC7, FADS1, FAM117A, FBL, FCER1G, FDFT1, FHL1, FOS, FXYD5, GAPDH, GAS6, GGA2, GHITM, GNLY, GOLIM4, GPR183, GYPC, GZMB, H1-0, H1-3, H1-4, H2AC25, H2BC12, H3-3A, H4C3, HBA2, HBB, HBD, HDDC2, HIGD1A, HLA-C, HLA-DMA, HLA-DPA1, HLA-DQA2, HLA-DRB1, HMGN2, HNRNPA1, HNRNPH1, HNRNPR, HSD17B11, HSH2D, HSP90AB1, HSPE1, ICAM3, IDH3A, IDI1, IFI6, IFT57, IGFBP7, IL1B, IL3RA, IMPA2, IRF7, ITGA4, ITM2A, JCHAIN, JUNB, JUND, KCNK17, KDM5B, KRT10, LAMP5, LAPTM4B, LENG1, LGALS9, LIMD2, LIMS1, LMO2, LRRC26, LTB, LUC7L3, LY6E, LYL1, MACROH2A1, MAP2K2, MARCKSL1, MIB2, MNDA, MPEG1, MPZL1, MRPL23, MRPL36, MS4A6A, MSN, MT-ND1, MTURN, MYADM, MYB, MYC, MYCT1, MYDGF, MYL12A, NCF4, NDUFA1, NDUFA3, NDUFA6, NDUFB1, NDUFB2, NDUFB3, NDUFS7, NEDD8, NFE2, NOP10, NOP53, NPC2, NPM1, NPR3, NRIP1, NUDT2, OPN3, PABPC1, PCDH9, PCED1A, PDCD4, PFDN6, PGP, PHACTR1, PHF14, PLAAT3, PLAC8, PLD3, PLEKHD1, PNRC2, POLR2B, POLR2I, POMP, PPBP, PPCDC, PPP1R14B, PRKACB, PRPF38B, PRSS57, PSMA7, PTCRA, PTGDS, PTPN6, PUM2, RAB37, RACK1, RAD21, RALB, RGS1, RHBDF2, RNASE6, RNF166, ROMO1, RPL14, RPL22L1, RPL3, RPL36AL, RPL41, RPL7A, RPL8, RPS2, RPS27, RPS3, RPS4X, RPS6, RSL1D1, SCNM1, SCT, SEC31A, SEC61B, SEC62, SELENOH, SELENOS, SELPLG, SEPHS2, SERF2, SERPINB1, SERPINB6, SERPINF1, SETD2, SIRAL2, SIT1, SLC15A4, SLC40A1, SLC66A2, SLC7A5, SMARCA2, SMIM24, SMPD3, SNRNP25, SNRPG, SNX5, SPCS1, SPINK2, SRP14, SSBP2, SSR4, ST3GAL4, STOML2, TAF7, TALDO1, TCEAL4, TCF4, TCL1A, TESPA1, TFDP2, THOC2, TIMCC, TKT, TLN1, TMA7, TMBIM6, TMEM126A, TMEM156, TMEM258, TPGS1, TPR, TSG101, TSPAN2, TSPO, TUBA1A, TUSC2, TXN, UBE2E3, UBE2G2, UGCG, UQCR10, USP34, VAMP5, VAMP8, VIM, VPS25, VRK1, WAPL, YBX3, ZFAT, ZFP36L2, ZMYND8, ZNRF1

Column: Table_7.xlsx-Monocytes_PVvsHC_diffexpressed-gene_id
Caption: Click here for additional data file
Genes (22): APOBEC3A, CD52, CDKN1C, CLEC12A, EGR1, FOLR3, FOSB, HLA-DPA1, HLA-DPB1, HLA-DQA1, HLA-DRB5, IFI6, IFIT2, IFIT3, LY6E, MT-ND4L, NQO2, RPH3A, RPS26, SIRPB1, SMAP2, SULT1A1

Column: Table_7.xlsx-ClassicalMo-gene_id
Caption: Click here for additional data file
Genes (19): APOBEC3A, CD52, CLEC12A, EGR1, FOLR3, FOSB, HLA-DPA1, HLA-DRB5, IFI6, IFIT2, IFIT3, MT-ND4L, NQO2, NRG1, RPH3A, RPS26, SIRPB1, SMAP2, SULT1A1

Column: Table_7.xlsx-Non-classicalMo-gene_id
Caption: Click here for additional data file
Genes (83): APOBEC3A, ASGR1, BTG2, C1QB, C1orf56, CAPNS1, CCL3, CCL3L1, CCL4L2, CD14, CD74, CD79B, CD81, CDKN1C, CKB, CLEC12A, CLEC4F, CSTB, CTSH, CUX1, CXCL8, DEGS1, DUSP2, EGR1, FOS, G0S2, H3-3A, HBA1, HBA2, HCST, HLA-C, HLA-DMA, HLA-DMB, HLA-DPA1, HLA-DPB1, HLA-DQA1, HLA-DQA2, HLA-DQB1, HLA-DRA, HLA-DRB1, HLA-DRB5, HNRNPH1, IER2, IFIT2, IFIT3, IFITM1, IL1B, JAK1, JUN, JUND, LGALS2, LY6E, LYPD2, MNDA, MS4A6A, MT-ND3, MT-ND4L, MT2A, MTSS1, NCF1, NDUFA3, NEURL1, NQO2, NUCLEOLIN, PPM1N, PSME2, RHOB, RHOC, RPL34, RPS26, RRAS, S100A8, SH2D1B, SIGLEC10, SIRPB1, SLAMF7, SMAP2, TIMP1, TNF, TSC22D3, VMO1, ZFP36, ZFP36L1

Column: Table_5.xlsx-NaiveB-gene_id
Caption: Click here for additional data file
Genes (28): ATP5ME, CD81, FCER2, FCRL5, FGD2, H1-10, H3-3B, HBA2, HNRNPH1, IFITM3, JUN, KLF2, LY86, MIF, MT-ND4L, NDUFA3, PABPC1, PARP1, PCDH9, PRKCB, RPL34, RPL41, RPS26, SELENOH, SYNE2, TCL1A, TLE5, YBX3
